Paper: PMC8749983
Source: Rummagene, which extracts columns of genes from supplementary tables. Genes are given as human symbols even where the study used another organism, and not in the table's order.

Column: cells-11-00073.nxml--Competitor
Caption: potential therapeutic strategy [144], most circRNAs show miRNA sponging functionality and therefore promote EMT (**Table 3**)  Members of circRNA–miRNA–mRNA ceRNA for miRNAs in subgroup I and subgroup IITIF1γmiR-429ZEB1IGF1R axisHMGB1/RAGERHEBCDK6GSNKLF5
Genes (5): RHEB, KLF5, CDK6, GSN, ZEB1
